Paper: PMC8957088
Gene lists read by software from the paper's tables and supplementary files (Rummagene). Names were converted to human gene symbols, whatever the organism studied; row order is not kept.

Column: Data_Sheet_1.DOCX-0-Unnamed_0
Caption: sample was run with a primer pair of the same sequence as shown in **Supplementary Table 1**  Click here for additional data file
Genes (10): IGFBP3 CREB1 CD55 IL6 LRP1 CHI3L1 FABP7 PGK1 BDNF IDO1
